Paper: PMC13248728
Source: Rummagene, which extracts columns of genes from supplementary tables. Genes are given as human symbols even where the study used another organism, and not in the table's order.

Column: v1.xml-TABLE_1-Label
Genes (5): C2, C3, C4A, C5, C6
